Paper: PMC12124744
Gene lists read by software from the paper's tables and supplementary files (Rummagene). Names were converted to human gene symbols, whatever the organism studied; row order is not kept.

Column: pone.0324035.s001.xlsx-Drugbank-Gene
Genes (8): FCGR3A, GPX1, STAT3, FCGR2A, TYK2, FCGR2B, FCGR3B, DLD
